Paper: PMC5525060
Source: Rummagene, which extracts columns of genes from supplementary tables. Genes are given as human symbols even where the study used another organism, and not in the table's order.

Column: v1.xml-Table_1-Gene
Genes (16): TET2, NRAS, DNMT3A, FLT3, TP53, EZH2, IDH1, NPM1, KIT, RUNX1, WT1, ASXL1, PHF6, JAK2, KRAS, IDH2
